Paper: PMC6338030
Source: Rummagene, which extracts columns of genes from supplementary tables. Genes are given as human symbols even where the study used another organism, and not in the table's order.

Column: fpsyt-09-00702.nxml--Gene
Caption: often been focused on the role of dopamine receptors and related genes (namely DRD1, DRD**2**)  Genes and corresponding mutation implicated in antipsychotic response/resistance by Candidate gene studies or GWASDRD2DRD3DRD4COMTSLC6A3UnknownANKS1BCNTNAP5AKT1
Genes (8): SLC6A3, CNTNAP5, COMT, ANKS1B, DRD3, AKT1, DRD4, DRD2
